Paper: PMC12508125
Gene lists read by software from the paper's tables and supplementary files (Rummagene). Names were converted to human gene symbols, whatever the organism studied; row order is not kept.

Column: 12276_2025_1531_MOESM2_ESM.xlsx-Supplementary_Table_2-Supplementary_Table_2_Differentially_expressed_genes_after_CBP20_depletion_in_A549_cells
Genes (201): ABCA12, ADAM19, ADAMTS15, ADGRE2, ADGRF4, ADGRV1, AMT, ANK1, ANKRD2, ANPEP, ARHGAP8, ARMCX5-GPRASP2, ATOSA, ATP8B4, BDKRB2, BMF, BSN, C1QTNF6, C1orf116, C8orf44-SGK3, CACNA1G, CATSPER3, CAV2, CCDC144A, CCL20, CD14, CD22, CDH17, CDH6, CDKL5, CEACAM1, CEMIP, CENPK, CEP20, CETN3, CHD5, CHSY3, CLSTN1, CNTNAP3C, COL21A1, COL4A5, COL5A1, COL6A3, CXCL12, CXCL5, CYBRD1, DAW1, DIO2, DMKN, DNAH1, DNAH10, DNAJB13, DOCK2, DRD1, EDN2, EFNB3, EFR3B, EMP1, ENHO, EPHA4, EPHA5, FAM53A, FBN1, FBXW10B, FCGBP, FGFBP3, FN1, FRMD5, GALNT5, GATM, GCOM1, GDF7, GFRA1, GFRA2, GGCT, GIPR, GLI3, H2AC20, H4C8, HABP2, HES7, HHIP, HIPK2, HOGA1, HRH1, IGF2, IGF2R, IGSF10, IL7R, IMPA1, ITGA11, ITGA2, ITGA5, KIAA0319L, KIAA0408, KIAA1549L, KLHL4, KLRG2, KMO, KRT222, LRP1, LRRC26, LRTOMT, LSAMP, MAGI3, MESP1, MGAT5B, MMP2, MMP9, MPV17L, MUC5B, MYOCD, MZT1, NAV2, NCBP2, NFATC2, NID1, NOG, NOVA2, NPIPB15, NPTXR, NT5E, ONECUT2, OTUD6B, PAG1, PAPPA, PCDHB11, PCDHGA1, PDZK1IP1, PELI2, PKIB, PLAC8, PLEKHH2, PLTP, PLXNA2, PLXNC1, PODXL, PPARGC1A, PPP2R3B, PSAPL1, PTCH1, PTGER2, PXDN, RAB12, RAP1A, RASSF10, RECK, SAMD12, SAP30, SESN3, SETBP1, SFRP1, SH2D2A, SH3PXD2A, SHISAL1, SIDT1, SMAD9, SMPD1, SNED1, SORL1, SPANXB1, SPARC, SPOCK1, ST8SIA4, STX11, SULT1A4, SUSD4, TCF4, TCHH, TCP11L2, THRB, THY1, TIMP3, TINAGL1, TMEM139, TMEM220, TNC, TNFAIP6, TNNC1, TNS1, TOX, TRPC6, TXNRD2, UBE2S, UCP2, UGT2A3, UGT2B11, UGT2B15, VANGL2, VSTM4, XYLT1, YPEL1, YRDC, ZBED6, ZFHX2, ZMAT3, ZNF365, ZNF469, ZNF525, ZNF608, ZSWIM5
